Paper: PMC8281650
Source: Rummagene, which extracts columns of genes from supplementary tables. Genes are given as human symbols even where the study used another organism, and not in the table's order.

Column: mmc2.xlsx-uspABC-Unnamed_1
Caption: Supplementary data 2
Genes (38): ACKR2, ARHGEF15, ATP5PF, BAG6, C2, C3, C4A, C5, C6, C6orf47, C7, C9, CD80, CLIC1, DIO2, DIO3, ELSPBP1, ENPP3, F10, F2, F3, F5, F7, F8, F9, GPANK1, H1-0, HMX1, MAB21L3, MSH5, NDUFA2, PLEKHM1, PRB3, SEMA4D, TWF1, UBA7, USE1, WHR1

Column: mmc4.xlsx-KO_WT-Unnamed_2
Caption: Supplementary data 4
Genes (14): ACKR2, ARHGEF15, BAG6, C12orf57, C6orf47, DIO2, F2, F3, F5, GPANK1, HMX1, MAB21L3, RLN2, UBA7

Column: mmc4.xlsx-KO_WT-Unnamed_6
Caption: Supplementary data 4
Genes (24): ATP5PF, BAG6, C12orf57, C2, C4A, C6, C6orf47, C7, C9, CD80, CENPX, CLIC1, DIO2, DIO3, F3, F5, F9, GPANK1, HMX1, MAB21L3, PLEKHM1, PRB3, SEMA4D, WHR1

Column: mmc3.xlsx-KO_WT-Unnamed_6
Caption: Supplementary data 3
Genes (25): ATP5PF, C2, C3, C4A, C5, C6, C7, C9, CD80, CLIC1, DIO3, ELSPBP1, ENPP3, F10, F2, F7, F8, F9, MAB21L3, MSH5, PLEKHM1, SEMA4D, UBA7, USE1, WHR1
